Source: Rummagene, which extracts columns of genes from supplementary tables. Genes are given as human symbols even where the study used another organism, and not in the table's order.

Genes (7): CDH1 TUBB3 VIM FN1 ZEB2 SNAI2 ZEB1
Column: MOL2-9-1678.nxml--Gene
Caption: identify genes that are differentially expressed in the transfected cells with resistance to carboplatin (**Table 2**)  Top 30 upregulated and 30 downregulated genes in OVCAR‐3/TP GFP/mCherry c141 variant compared to control OVCAR‐3/TP GFP/mCherry empty cells. Data are presented as ratios between OVCAR‐3/TP GFP/mCherry c141 and OVCAR‐3/TP GFP/mCherry empty variantsMXD4GPR162OLFML2ARARRES3CAPN5MAMDC2FOSIFITM2NNMTHBA2TMEM90BTXNIPCDH6LRIG1VCAM1MTSS1PLCH2IGFBP4FBLN2COL6A1COL5A1ANXA4PLATVASNAKR1C4C1SSCDADAMTS9AKR1C3OLFML3

Genes (24): IL1R2 SLC3A2 NMU TRIB3 ALDH1A3 PKP2 ZBED2 CST6 SERPINB7 CDS1 SLC7A5 EPCAM TGFA DMKN OVOL2 SERPINA1 TGM2 MAL2 KRT80 FLG RAC1 CRISPLD2 S100A2 ARL14
Column: MOL2-9-1678.nxml--OVCAR_3_TP_GFP_mCherry_c141_top_30_upregulated

Genes (30): PLAAT4 HBA2 OLFML3 CDH6 FOS FBLN2 GPR162 ANXA4 IGFBP4 AKR1C3 COL6A1 C1S VASN TXNIP AKR1C4 CAPN5 NNMT LRIG1 IFITM2 SCD VCAM1 PLCH2 MXD4 COL5A1 ADAMTS9 PLAT MTSS1 SYNDIG1 OLFML2A MAMDC2
Column: MOL2-9-1678.nxml--OVCAR_3_TP_GFP_mCherry_c141_top_30_downregulated

Paper: PMC4788969
